Paper: PMC7822896
Gene lists read by software from the paper's tables and supplementary files (Rummagene). Names were converted to human gene symbols, whatever the organism studied; row order is not kept.

Column: 41598_2021_Article_81335.nxml--Gene
Caption: 2D cultures of proliferating MNPs (Axol) and OrganoPlate cultures of **1**  qPCR primers used in this studyBETA-ACTINCHATGAPDHGFAPISL1MAP2NANOGRBFOX3OLIG2PAX6S100BETANFHSOX2SYNAPSINTBPQVACHT
Genes (12): PAX6, CHAT, NEFH, MAP2, ISL1, SLC18A3, NANOG, GAPDH, RBFOX3, GFAP, SOX2, OLIG2
